Paper: PMC8319385
Source: Rummagene, which extracts columns of genes from supplementary tables. Genes are given as human symbols even where the study used another organism, and not in the table's order.

Column: fmed-08-670141.nxml--RBPs
Caption: for establishment of a prognostic signature. We determined the risk scores of all subjects. **Table 2**  The coefficients of 33 key RBPs in the gene signaturePCF11TTF2TLR7PABPC5NR0B1RPS4Y2ADAT3BICC1RPS23IFIT1NOVA1
Genes (28): ADARB1, AKAP8, BOLL, DAZAP1, DYNLL1, DZIP1, FBXO17, GLE1, GTPBP3, HEXIM2, LARP6, LENG9, METTL2B, MRPL4, MSI2, PEG10, POLRMT, PWP2, QTRT1, RBMS1, RBMS3, REPIN1, REXO1, RNASE1, RNASE2, RNASE3, RNASE9, SMAD5

Column: fmed-08-670141.nxml--RBPs_1
Genes (29): ADAT3, BICC1, EIF1AD, ENOX1, EZH2, FTO, IFIT1, ISY1, NOVA1, NR0B1, PABPC5, PCF11, PPAN, PURG, QKI, RAVER1, RBM15, RNASE11, RNASE13, RPS23, RPS4Y2, SURF6, TLR7, TRIM25, TRMT1, TSEN54, TSLIG3C, TTF2, ZFP36

Column: fmed-08-670141.nxml--Gene
Genes (11): ADARB1, BOLL, DYNLL1, METTL2B, MRPL4, MSI2, PEG10, PWP2, QTRT1, RNASE1, SMAD5

Column: fmed-08-670141.nxml--Gene_1
Genes (11): FTO, HEXIM2, ISY1, PPAN, PURG, RNASE13, RNASE3, TRIM25, TSEN54, TSLIG3C, ZFP36

Column: fmed-08-670141.nxml--Gene_2
Genes (11): ADAT3, BICC1, IFIT1, NOVA1, NR0B1, PABPC5, PCF11, RPS23, RPS4Y2, TLR7, TTF2

Column: Table_3.XLSX-Sheet1-gene_name
Caption: in Supplementary Table 2. Based on a previous published study, 1,542 RBPs were retrieved (**Supplementary Table 3**)  A list of 1542 RBPs  Click here for additional data file
Genes (1529): A1CF, AAR2, AARS1, AARS2, AARSD1, ABCE1, ABCF1, ABT1, ACIN1, ACO1, ADAD1, ADAD2, ADAR, ADARB1, ADARB2, ADAT1, ADAT2, ADAT3, AEN, AFF1, AFF2, AFF3, AFF4, AGFG1, AGO1, AGO2, AGO3, AGO4, AIMP1, AIMP2, AKAP1, AKAP17A, AKAP8, AKAP8L, ALKBH1, ALKBH5, ALKBH8, ALYREF, ANG, ANGEL1, ANGEL2, ANKHD1, ANKRD17, APEX1, API5, APOBEC1, APOBEC2, APOBEC3F, APOBEC3G, APOBEC3H, APOBEC4, APTX, AQR, ARHGEF28, ARL6IP4, ASCC1, ASH1L, ATXN1, ATXN1L, ATXN2, ATXN2L, AUH, AZGP1, BARD1, BAZ2A, BAZ2B, BCDIN3D, BCLAF1, BCLAF3, BICC1, BMS1, BOLL, BOP1, BRCA1, BRIX1, BUD13, BYSL, BZW1, BZW2, C11orf68, C1D, C1QBP, C2orf15, CACTIN, CALR, CALR3, CANX, CAPRIN1, CAPRIN2, CARHSP1, CARS1, CARS2, CASC3, CAVIN1, CCAR1, CCAR2, CCDC59, CCDC86, CCNT1, CCNT2, CD2BP2, CDC40, CDC5L, CDK5RAP1, CDK9, CEBPZ, CELF1, CELF2, CELF3, CELF4, CELF5, CELF6, CHERP, CHTOP, CIRBP, CLASRP, CLK1, CLK2, CLK3, CLK4, CLP1, CMSS1, CMTR1, CMTR2, CNBP, CNOT1, CNOT10, CNOT11, CNOT2, CNOT3, CNOT4, CNOT6, CNOT6L, CNOT7, CNOT8, CNOT9, CNP, CPEB1, CPEB2, CPEB3, CPEB4, CPSF1, CPSF2, CPSF3, CPSF4, CPSF4L, CPSF6, CPSF7, CRNKL1, CRYZ, CSDC2, CSDE1, CSTF1, CSTF2, CSTF2T, CSTF3, CTIF, CTU1, CTU2, CWC15, CWC22, CWC25, CWC27, CWF19L1, CWF19L2, DALRD3, DAP3, DARS1, DARS2, DAZ1, DAZ2, DAZ3, DAZ4, DAZAP1, DAZL, DBR1, DCAF13, DCP1A, DCP1B, DCP2, DCPS, DDX1, DDX10, DDX17, DDX18, DDX19A, DDX19B, DDX20, DDX21, DDX23, DDX24, DDX25, DDX27, DDX28, DDX31, DDX39A, DDX39B, DDX3X, DDX3Y, DDX4, DDX41, DDX42, DDX43, DDX46, DDX47, DDX49, DDX5, DDX50, DDX51, DDX52, DDX53, DDX54, DDX55, DDX56, DDX59, DDX6, DDX60, DDX60L, DEK, DENR, DGCR8, DHX15, DHX16, DHX29, DHX30, DHX32, DHX33, DHX34, DHX35, DHX36, DHX37, DHX38, DHX40, DHX57, DHX58, DHX8, DHX9, DICER1, DIMT1, DIS3, DIS3L, DIS3L2, DKC1, DNAAF2, DNAAF6, DNAJC17, DNAJC21, DND1, DNMT1, DNMT3B, DNTTIP2, DQX1, DRG1, DRG2, DROSHA, DUS1L, DUS2, DUS3L, DUS4L, DUSP11, DXO, DYNC1H1, DYNLL1, DZIP1, DZIP1L, DZIP3, EARS2, EBNA1BP2, EDC3, EDC4, EED, EEF1A1, EEF1A2, EEF1AKMT2, EEF1B2, EEF1D, EEF1E1, EEF1G, EEF2, EEF2K, EEFSEC, EFTUD2, EIF1, EIF1AD, EIF1AX, EIF1AY, EIF1B, EIF2A, EIF2AK1, EIF2AK2, EIF2AK3, EIF2AK4, EIF2B1, EIF2B2, EIF2B3, EIF2B4, EIF2B5, EIF2D, EIF2S1, EIF2S2, EIF2S3, EIF2S3B, EIF3A, EIF3B, EIF3C, EIF3CL, EIF3D, EIF3E, EIF3G, EIF3H, EIF3I, EIF3J, EIF3K, EIF3L, EIF3M, EIF4A1, EIF4A2, EIF4A3, EIF4B, EIF4E, EIF4E1B, EIF4E2, EIF4E3, EIF4ENIF1, EIF4G1, EIF4G2, EIF4G3, EIF4H, EIF5, EIF5A, EIF5A2, EIF5AL1, EIF5B, EIF6, ELAC1, ELAC2, ELAVL1, ELAVL2, ELAVL3, ELAVL4, EMG1, ENDOG, ENDOU, ENDOV, ENOX1, ENOX2, EPRS1, ERAL1, ERI1, ERI2, ERI3, ERN1, ERN2, ESF1, ESRP1, ESRP2, ESS2, ETF1, EWSR1, EXO1, EXOG, EXOSC1, EXOSC10, EXOSC2, EXOSC3, EXOSC4, EXOSC5, EXOSC6, EXOSC7, EXOSC8, EXOSC9, EZH2, FAM120A, FAM120B, FAM120C, FARS2, FARSA, FARSB, FASTK, FASTKD1, FASTKD2, FASTKD3, FASTKD4, FASTKD5, FAU, FBL, FBLL1, FBXO17, FCF1, FDXACB1, FIP1L1, FMR1, FRG1, FTO, FTSJ1, FTSJ3, FUBP1, FUBP3, FUS, FXR1, FXR2, FYTTD1, G3BP1, G3BP2, GAPDH, GAR1, GATB, GATC, GCFC2, GEMIN2, GEMIN4, GEMIN5, GEMIN6, GEMIN7, GEMIN8, GFM1, GFM2, GLE1, GNL1, GNL2, GNL3, GNL3L, GPATCH1, GPATCH4, GPATCH8, GPKOW, GRSF1, GRWD1, GSPT1, GSPT2, GTF2F1, GTF3A, GTPBP1, GTPBP10, GTPBP2, GTPBP3, GTPBP4, GUF1, HABP4, HARS1, HARS2, HBS1L, HDLBP, HEATR1, HELZ, HELZ2, HENMT1, HEXIM1, HEXIM2, HINT3, HNRNPA0, HNRNPA1, HNRNPA1L2, HNRNPA2B1, HNRNPA3, HNRNPAB, HNRNPC, HNRNPCL1, HNRNPD, HNRNPDL, HNRNPF, HNRNPH1, HNRNPH2, HNRNPH3, HNRNPK, HNRNPL, HNRNPLL, HNRNPM, HNRNPR, HNRNPU, HNRNPUL1, HNRNPUL2, HTATSF1, IARS1, IARS2, IFIH1, IFIT1, IFIT1B, IFIT2, IFIT3, IFIT5, IGF2BP1, IGF2BP2, IGF2BP3, IGHMBP2, ILF2, ILF3, IMP3, IMP4, INTS1, INTS10, INTS11, INTS12, INTS2, INTS3, INTS4, INTS5, INTS6, INTS6L, INTS7, INTS8, INTS9, IPO11, IPO13, IPO4, IPO5, IPO7, IPO8, IPO9, IREB2, ISG20, ISG20L2, ISY1, JAKMIP1, KARS1, KAT8, KGD4, KHDC1, KHDC1L, KHDRBS1, KHDRBS2, KHDRBS3, KHNYN, KHSRP, KIN, KPNB1, KRR1, L1TD1, LARP1, LARP1B, LARP4, LARP4B, LARP6, LARP7, LARS1, LARS2, LAS1L, LCMT2, LENG9, LIN28A, LIN28B, LONP1, LRPPRC, LRRC47, LRRFIP1, LRRFIP2, LSG1, LSM1, LSM10, LSM11, LSM12, LSM14A, LSM14B, LSM2, LSM3, LSM4, LSM5, LSM6, LSM7, LUC7L, LUC7L2, LUC7L3, LUZP4, MAEL, MAGOH, MAGOHB, MAK16, MARF1, MARS2, MATR3, MAZ, MBNL1, MBNL2, MBNL3, MCTS1, MECP2, MEPCE, METTL1, METTL14, METTL25B, METTL2A, METTL2B, METTL3, METTL5, MEX3A, MEX3B, MEX3C, MEX3D, MIF4GD, MKRN1, MKRN2, MKRN3, MOV10, MOV10L1, MPHOSPH10, MPHOSPH6, MRM1, MRM2, MRM3, MRPL1, MRPL10, MRPL11, MRPL12, MRPL13, MRPL14, MRPL15, MRPL16, MRPL17, MRPL18, MRPL19, MRPL2, MRPL20, MRPL21, MRPL22, MRPL23, MRPL24, MRPL27, MRPL28, MRPL3, MRPL30, MRPL32, MRPL33, MRPL34, MRPL35, MRPL36, MRPL37, MRPL38, MRPL39, MRPL4, MRPL40, MRPL41, MRPL42, MRPL43, MRPL44, MRPL45, MRPL46, MRPL47, MRPL48, MRPL49, MRPL50, MRPL51, MRPL52, MRPL53, MRPL54, MRPL55, MRPL57, MRPL58, MRPL9, MRPS10, MRPS11, MRPS12, MRPS14, MRPS15, MRPS16, MRPS17, MRPS18A, MRPS18B, MRPS18C, MRPS2, MRPS21, MRPS22, MRPS23, MRPS24, MRPS25, MRPS26, MRPS27, MRPS28, MRPS30, MRPS31, MRPS33, MRPS34, MRPS35, MRPS5, MRPS6, MRPS7, MRPS9, MRRF, MRTO4, MSI1, MSI2, MSL3, MTERF4, MTFMT, MTG1, MTHFSD, MTIF2, MTIF3, MTO1, MTPAP, MTREX, MTRF1, MTRF1L, MTRFR, MVP, MYEF2, N4BP1, NAA38, NAF1, NANOS1, NANOS2, NANOS3, NARS1, NARS2, NAT10, NCBP1, NCBP2, NCBP2L, NCBP3, NELFE, NFX1, NGDN, NHP2, NIFK, NIP7, NKRF, NMD3, NOA1, NOB1, NOC2L, NOC3L, NOC4L, NOCT, NOL10, NOL11, NOL12, NOL3, NOL6, NOL7, NOL8, NOL9, NOLC1, NOM1, NONO, NOP10, NOP14, NOP16, NOP2, NOP53, NOP56, NOP58, NOP9, NOVA1, NOVA2, NPM1, NPM2, NPM3, NR0B1, NSA2, NSRP1, NSUN2, NSUN3, NSUN4, NSUN5, NSUN6, NSUN7, NUCLEOLIN, NUDT16, NUDT16L1, NUDT21, NUFIP1, NUFIP2, NUP153, NUP42, NUTF2, NXF1, NXF2, NXF2B, NXF3, NXT1, NXT2, NYNRIN, OAS1, OAS2, OAS3, OASL, PA2G4, PABPC1, PABPC1L, PABPC1L2A, PABPC1L2B, PABPC3, PABPC4, PABPC4L, PABPC5, PABPN1, PABPN1L, PAIP1, PAIP2, PAIP2B, PAN2, PAN3, PAPOLA, PAPOLB, PAPOLG, PARK7, PARN, PARP1, PARP12, PARP4, PARS2, PATL1, PATL2, PCBP1, PCBP2, PCBP3, PCBP4, PCF11, PDCD11, PDCD4, PDCD7, PDE12, PEG10, PELO, PES1, PHAX, PHF5A, PHRF1, PIH1D1, PIH1D2, PIN4, PINX1, PIWIL1, PIWIL2, PIWIL3, PIWIL4, PLD6, PLRG1, PNLDC1, PNN, PNO1, PNPT1, PNRC2, POLDIP3, POLR1E, POLR1G, POLR2A, POLR2B, POLR2D, POLR2E, POLR2F, POLR2G, POLR2H, POLR2I, POLR2J, POLR2J2, POLR2J3, POLR2K, POLR2L, POLRMT, POP1, POP4, POP5, POP7, PPAN, PPARGC1A, PPARGC1B, PPIE, PPIH, PPIL3, PPIL4, PPP1R10, PPP1R8, PPRC1, PPWD1, PQBP1, PRDX1, PRIM1, PRKDC, PRKRA, PRORP, PRP4K, PRPF18, PRPF19, PRPF3, PRPF31, PRPF38A, PRPF38B, PRPF39, PRPF4, PRPF40A, PRPF40B, PRPF6, PRPF8, PRR3, PSIP1, PSMA1, PSMA6, PSPC1, PSTK, PTBP1, PTBP2, PTBP3, PTCD1, PTCD2, PTCD3, PTGES3, PTGES3L-AARSD1, PTRH1, PTRH2, PTRHD1, PUF60, PUM1, PUM2, PUM3, PURA, PURB, PURG, PUS1, PUS10, PUS3, PUS7, PUS7L, PUSL1, PWP2, PYM1, QKI, QRSL1, QTRT1, QTRT2, R3HCC1, R3HCC1L, R3HDM1, R3HDM2, RAE1, RALY, RALYL, RAMAC, RAN, RANBP17, RANBP2, RANBP6, RARS1, RARS2, RAVER1, RAVER2, RBBP6, RBFOX1, RBFOX2, RBFOX3, RBM10, RBM11, RBM12, RBM12B, RBM14, RBM15, RBM15B, RBM17, RBM18, RBM19, RBM20, RBM22, RBM23, RBM24, RBM25, RBM26, RBM27, RBM28, RBM3, RBM33, RBM34, RBM38, RBM39, RBM4, RBM41, RBM42, RBM43, RBM44, RBM45, RBM46, RBM47, RBM48, RBM4B, RBM5, RBM6, RBM7, RBM8A, RBMS1, RBMS2, RBMS3, RBMX, RBMX2, RBMXL1, RBMXL2, RBMXL3, RBMY1A1, RBMY1B, RBMY1D, RBMY1E, RBMY1F, RBMY1J, RBPMS, RBPMS2, RC3H1, RC3H2, RCL1, RDM1, REPIN1, REXO1, REXO2, REXO4, RIDA, RIGI, RIOK1, RIOK2, RIOK3, RNASE1, RNASE10, RNASE11, RNASE12, RNASE13, RNASE2, RNASE3, RNASE4, RNASE6, RNASE7, RNASE8, RNASE9, RNASEH1, RNASEH2A, RNASEH2B, RNASEH2C, RNASEK, RNASEL, RNASET2, RNF113A, RNF113B, RNF17, RNGTT, RNH1, RNMT, RNPC3, RNPS1, RO60, RP9, RPF1, RPF2, RPL10, RPL10A, RPL10L, RPL11, RPL12, RPL13, RPL13A, RPL14, RPL15, RPL17, RPL18, RPL18A, RPL19, RPL21, RPL22, RPL22L1, RPL23, RPL23A, RPL24, RPL26, RPL26L1, RPL27, RPL27A, RPL28, RPL29, RPL3, RPL30, RPL31, RPL32, RPL34, RPL35, RPL35A, RPL36, RPL36A, RPL36AL, RPL37, RPL37A, RPL38, RPL39, RPL39L, RPL3L, RPL4, RPL41, RPL5, RPL6, RPL7, RPL7A, RPL7L1, RPL8, RPL9, RPLP0, RPLP1, RPLP2, RPP14, RPP21, RPP25, RPP25L, RPP30, RPP38, RPP40, RPS10, RPS11, RPS12, RPS13, RPS14, RPS15, RPS15A, RPS16, RPS17, RPS18, RPS19, RPS19BP1, RPS2, RPS20, RPS21, RPS23, RPS24, RPS25, RPS26, RPS27, RPS27A, RPS27L, RPS28, RPS29, RPS3, RPS3A, RPS4X, RPS4Y1, RPS4Y2, RPS5, RPS6, RPS7, RPS8, RPS9, RPSA, RPUSD1, RPUSD2, RPUSD3, RPUSD4, RRBP1, RRP1, RRP12, RRP15, RRP1B, RRP36, RRP7A, RRP8, RRP9, RRS1, RSL1D1, RSL24D1, RSRC1, RTCA, RTCB, RTF1, RTL3, RUVBL1, RUVBL2, SAFB, SAFB2, SAMD4A, SAMD4B, SAMHD1, SAP18, SARNP, SARS2, SART1, SART3, SBDS, SCAF1, SCAF11, SCAF4, SCAF8, SECISBP2, SECISBP2L, SEPSECS, SERBP1, SETD1A, SETD1B, SETD7, SETX, SF1, SF3A1, SF3A2, SF3A3, SF3B1, SF3B2, SF3B3, SF3B4, SF3B5, SF3B6, SFPQ, SFSWAP, SHQ1, SIDT1, SIDT2, SKIC2, SKIC8, SLBP, SLC4A1AP, SLIRP, SLTM, SLU7, SMAD1, SMAD2, SMAD3, SMAD4, SMAD5, SMAD6, SMAD7, SMAD9, SMG1, SMG5, SMG6, SMG7, SMG8, SMG9, SMN1, SMN2, SMNDC1, SND1, SNIP1, SNRNP200, SNRNP25, SNRNP27, SNRNP35, SNRNP40, SNRNP48, SNRNP70, SNRPA, SNRPA1, SNRPB, SNRPB2, SNRPC, SNRPD1, SNRPD2, SNRPD3, SNRPE, SNRPF, SNRPG, SNRPN, SNU13, SNUPN, SNW1, SON, SPATS2, SPATS2L, SPEN, SPOUT1, SRA1, SRBD1, SREK1, SRFBP1, SRP14, SRP19, SRP54, SRP68, SRP72, SRP9, SRPK2, SRPRA, SRRM1, SRRM2, SRRM3, SRRM4, SRRT, SRSF1, SRSF10, SRSF11, SRSF12, SRSF2, SRSF3, SRSF4, SRSF5, SRSF6, SRSF7, SRSF8, SRSF9, SSB, SSU72, STAU1, STAU2, STN1, STRAP, STRBP, SUB1, SUGP1, SUGP2, SUPT4H1, SUPT5H, SUPT6H, SUPV3L1, SURF6, SUZ12, SWT1, SYF2, SYMPK, SYNCRIP, TAF15, TAF9, TARBP1, TARBP2, TARDBP, TARS1, TARS2, TARS3, TBL3, TCERG1, TCOF1, TDRD1, TDRD10, TDRD12, TDRD15, TDRD3, TDRD5, TDRD6, TDRD7, TDRD9, TDRKH, TEFM, TENT2, TENT4A, TENT4B, TENT5A, TEP1, TERT, TEX13A, TFAM, TFB1M, TFB2M, TFIP11, TGS1, THG1L, THOC1, THOC2, THOC3, THOC5, THOC6, THOC7, THRAP3, THUMPD1, THUMPD2, THUMPD3, TIA1, TIAL1, TIPARP, TLR3, TLR7, TLR8, TNPO1, TNPO2, TNPO3, TNRC6A, TNRC6B, TNRC6C, TOE1, TOP1, TOP3B, TPR, TRA2A, TRA2B, TRDMT1, TRIM21, TRIM25, TRIM56, TRIM71, TRIT1, TRMT1, TRMT10A, TRMT10B, TRMT10C, TRMT11, TRMT112, TRMT13, TRMT1L, TRMT2A, TRMT2B, TRMT44, TRMT5, TRMT6, TRMT61A, TRMT61B, TRMU, TRNAU1AP, TRNT1, TRPT1, TRUB1, TRUB2, TSEN15, TSEN2, TSEN34, TSEN54, TSFM, TSLIG3A, TSLIG3B, TSLIG3C, TSN, TSNAX, TSR1, TSR2, TSR3, TST, TTF2, TUFM, TUT1, TUT4, TUT7, TXNL4A, TXNL4B, TYW1, TYW2, TYW3, TYW5, U2AF1, U2AF1L4, U2AF2, U2SURP, UBA1, UBA52, UBAP2, UBAP2L, UBTF, UHMK1, UNK, UNKL, UPF1, UPF2, UPF3A, UPF3B, URB1, URB2, URM1, USB1, USP10, USP39, UTP11, UTP14A, UTP14C, UTP15, UTP18, UTP20, UTP23, UTP3, UTP6, VARS1, VARS2, WARS1, WARS2, WBP4, WDR12, WDR3, WDR36, WDR4, WDR43, WDR46, WDR5, WDR83, WRAP53, XAB2, XPO1, XPO4, XPO5, XPO6, XPO7, XPOT, XRCC6, XRN1, XRN2, YARS1, YARS2, YBX1, YBX2, YBX3, YRDC, YTHDC1, YTHDC2, YTHDF1, YTHDF2, YTHDF3, ZC3H10, ZC3H11A, ZC3H12A, ZC3H12B, ZC3H12C, ZC3H12D, ZC3H13, ZC3H14, ZC3H15, ZC3H18, ZC3H3, ZC3H4, ZC3H6, ZC3H7A, ZC3H7B, ZC3H8, ZC3HAV1, ZC3HAV1L, ZC3HC1, ZCCHC13, ZCCHC14, ZCCHC17, ZCCHC2, ZCCHC24, ZCCHC3, ZCCHC7, ZCCHC8, ZCCHC9, ZCRB1, ZFC3H1, ZFP36, ZFP36L1, ZFP36L2, ZFR, ZFR2, ZGPAT, ZMAT2, ZMAT3, ZMAT5, ZNF106, ZNF239, ZNF326, ZNF346, ZNF385A, ZNF473, ZNF579, ZNF598, ZNF622, ZNF638, ZNF768, ZNFX1, ZNHIT6, ZRANB2, ZRSR2

Column: Table_3.XLSX-Sheet1-gene_id
Caption: in Supplementary Table 2. Based on a previous published study, 1,542 RBPs were retrieved (**Supplementary Table 3**)  A list of 1542 RBPs  Click here for additional data file
Genes (1474): A1CF, AAR2, AARS1, AARS2, AARSD1, ABCE1, ABT1, ACIN1, ACO1, ADAD1, ADAD2, ADAR, ADARB1, ADARB2, ADAT1, ADAT2, ADAT3, AEN, AFF1, AFF3, AFF4, AGFG1, AGO1, AGO2, AGO3, AGO4, AIMP1, AIMP2, AK6, AKAP1, AKAP17A, AKAP8, AKAP8L, ALKBH1, ALKBH5, ALKBH8, ALYREF, ANG, ANGEL1, ANGEL2, ANKHD1, ANKRD17, APEX1, API5, APOBEC1, APOBEC2, APOBEC3F, APOBEC3G, APOBEC3H, APOBEC4, APTX, AQR, ARHGEF28, ARL6IP4, ASCC1, ASH1L, ATXN1, ATXN1L, ATXN2, ATXN2L, AUH, AZGP1, BARD1, BAZ2A, BAZ2B, BCDIN3D, BCLAF1, BCLAF3, BICC1, BMS1, BOLL, BOP1, BRCA1, BRIX1, BUD13, BYSL, BZW1, BZW2, C11orf68, C1D, C1QBP, CACTIN, CALR, CALR3, CANX, CAPRIN1, CAPRIN2, CARHSP1, CARS1, CARS2, CASC3, CAVIN1, CCAR1, CCAR2, CCDC59, CCDC86, CCNT1, CCNT2, CD2BP2, CDC40, CDC5L, CDK5RAP1, CDK9, CEBPZ, CELF1, CELF2, CELF3, CELF4, CELF5, CELF6, CHERP, CHTOP, CIRBP, CLASRP, CLK1, CLK2, CLK3, CLK4, CLP1, CMSS1, CMTR1, CMTR2, CNBP, CNOT1, CNOT10, CNOT11, CNOT2, CNOT3, CNOT4, CNOT6, CNOT6L, CNOT7, CNOT8, CNOT9, CNP, CPEB1, CPEB2, CPEB3, CPEB4, CPSF1, CPSF2, CPSF3, CPSF4, CPSF4L, CPSF6, CPSF7, CRNKL1, CRYZ, CSDC2, CSDE1, CSTF1, CSTF2, CSTF2T, CSTF3, CTIF, CTU1, CTU2, CWC22, CWC27, CWF19L1, CWF19L2, DALRD3, DAP3, DARS1, DARS2, DAZ1, DAZ2, DAZ3, DAZ4, DAZAP1, DAZL, DBR1, DCAF13, DCP1B, DCP2, DCPS, DDX1, DDX10, DDX17, DDX18, DDX19A, DDX20, DDX21, DDX23, DDX24, DDX25, DDX27, DDX28, DDX31, DDX39A, DDX3X, DDX3Y, DDX4, DDX41, DDX42, DDX43, DDX46, DDX47, DDX49, DDX50, DDX51, DDX53, DDX54, DDX55, DDX56, DDX59, DDX60, DDX60L, DEK, DENR, DGCR8, DHX15, DHX29, DHX30, DHX32, DHX33, DHX34, DHX35, DHX36, DHX37, DHX38, DHX40, DHX57, DHX8, DHX9, DICER1, DIMT1, DIS3, DIS3L, DIS3L2, DKC1, DNAAF2, DNAAF6, DNAJC17, DNAJC21, DND1, DNMT1, DNMT3B, DNTTIP2, DQX1, DRG1, DRG2, DROSHA, DUS1L, DUS2, DUS3L, DUS4L, DUSP11, DYNC1H1, DYNLL1, DZIP1, DZIP1L, DZIP3, EARS2, EBNA1BP2, EDC3, EDC4, EED, EEF1A1, EEF1A2, EEF1AKMT2, EEF1B2, EEF1D, EEF1E1, EEF1G, EEF2, EEF2K, EEFSEC, EFL1, EFTUD2, EIF1, EIF1AD, EIF1AX, EIF1AY, EIF1B, EIF2A, EIF2AK1, EIF2AK2, EIF2AK3, EIF2AK4, EIF2B1, EIF2B2, EIF2B3, EIF2B4, EIF2B5, EIF2D, EIF2S1, EIF2S2, EIF2S3, EIF2S3B, EIF3A, EIF3B, EIF3C, EIF3CL, EIF3D, EIF3E, EIF3G, EIF3H, EIF3I, EIF3J, EIF3K, EIF3L, EIF3M, EIF4A1, EIF4A2, EIF4A3, EIF4B, EIF4E, EIF4E1B, EIF4E2, EIF4E3, EIF4ENIF1, EIF4G1, EIF4G2, EIF4G3, EIF5, EIF5A, EIF5A2, EIF5AL1, EIF5B, EIF6, ELAC1, ELAC2, ELAVL1, ELAVL2, ELAVL3, ELAVL4, ENDOG, ENDOU, ENDOV, ENOX1, ENOX2, EPRS1, ERAL1, ERI1, ERI2, ERI3, ERN1, ERN2, ESF1, ESRP1, ESRP2, ESS2, ETF1, EWSR1, EXO1, EXOG, EXOSC1, EXOSC10, EXOSC2, EXOSC3, EXOSC4, EXOSC5, EXOSC6, EXOSC7, EXOSC8, EXOSC9, EZH2, FAM120A, FAM120B, FAM120C, FARS2, FARSA, FARSB, FASTK, FASTKD1, FASTKD2, FASTKD3, FASTKD4, FASTKD5, FAU, FBL, FBLL1, FCF1, FIP1L1, FMC1-LUC7L2, FMR1, FTO, FTSJ3, FUBP1, FUBP3, FUS, FXR1, FXR2, FYTTD1, G3BP1, G3BP2, GAPDH, GAR1, GARS1, GATB, GATC, GCFC2, GEMIN2, GEMIN4, GEMIN5, GEMIN6, GEMIN7, GEMIN8, GFM1, GFM2, GLE1, GNL2, GNL3, GNL3L, GPATCH1, GPATCH4, GPATCH8, GRSF1, GRWD1, GSPT1, GTF2F1, GTF3A, GTPBP1, GTPBP10, GTPBP2, GTPBP3, GTPBP4, GUF1, HABP4, HARS1, HARS2, HBS1L, HDLBP, HEATR1, HELZ, HELZ2, HENMT1, HEXIM1, HEXIM2, HINT3, HNRNPA0, HNRNPA1, HNRNPA1L2, HNRNPA2B1, HNRNPA3, HNRNPAB, HNRNPC, HNRNPCL1, HNRNPD, HNRNPDL, HNRNPF, HNRNPH1, HNRNPH2, HNRNPH3, HNRNPK, HNRNPL, HNRNPLL, HNRNPM, HNRNPR, HNRNPU, HNRNPUL1, HNRNPUL2, HTATSF1, IARS1, IARS2, IFIH1, IFIT1, IFIT1B, IFIT2, IFIT3, IFIT5, IGF2BP1, IGF2BP2, IGF2BP3, IGHMBP2, ILF2, ILF3, IMP3, IMP4, INTS1, INTS10, INTS11, INTS12, INTS2, INTS3, INTS4, INTS5, INTS6, INTS6L, INTS7, INTS8, INTS9, IPO11, IPO13, IPO4, IPO5, IPO7, IPO8, IPO9, IREB2, ISG20, ISG20L2, ISY1, JAKMIP1, KARS1, KAT8, KGD4, KHDC1, KHDRBS1, KHDRBS2, KHDRBS3, KHNYN, KHSRP, KIN, KPNB1, KRR1, L1TD1, LARP1, LARP1B, LARP4, LARP4B, LARP6, LARP7, LARS1, LARS2, LAS1L, LCMT2, LIN28A, LIN28B, LONP1, LRPPRC, LRRC47, LRRFIP1, LRRFIP2, LSG1, LSM1, LSM10, LSM11, LSM12, LSM14B, LSM3, LSM4, LSM5, LSM6, LSM7, LSM8, LUC7L, LUC7L3, MAEL, MAGOH, MAGOHB, MAK16, MARF1, MARS1, MARS2, MATR3, MAZ, MBNL1, MBNL2, MBNL3, MCTS1, MECP2, MEPCE, METTL1, METTL14, METTL25B, METTL2A, METTL2B, METTL3, METTL5, MEX3A, MEX3B, MEX3C, MEX3D, MIF4GD, MKRN1, MKRN2, MKRN3, MOV10, MOV10L1, MPHOSPH10, MPHOSPH6, MRM2, MRM3, MRPL1, MRPL10, MRPL11, MRPL12, MRPL13, MRPL14, MRPL15, MRPL16, MRPL17, MRPL18, MRPL19, MRPL2, MRPL20, MRPL21, MRPL22, MRPL23, MRPL24, MRPL27, MRPL28, MRPL3, MRPL30, MRPL32, MRPL33, MRPL34, MRPL35, MRPL36, MRPL37, MRPL38, MRPL39, MRPL4, MRPL40, MRPL41, MRPL42, MRPL43, MRPL44, MRPL46, MRPL47, MRPL48, MRPL49, MRPL50, MRPL51, MRPL52, MRPL53, MRPL54, MRPL55, MRPL57, MRPL58, MRPL9, MRPS10, MRPS11, MRPS12, MRPS14, MRPS15, MRPS16, MRPS17, MRPS18A, MRPS18C, MRPS2, MRPS22, MRPS23, MRPS24, MRPS25, MRPS26, MRPS27, MRPS28, MRPS30, MRPS31, MRPS33, MRPS34, MRPS35, MRPS5, MRPS6, MRPS7, MRPS9, MRRF, MRTO4, MSI1, MSI2, MSL3, MTERF4, MTFMT, MTHFSD, MTIF2, MTIF3, MTO1, MTPAP, MTREX, MTRF1, MTRF1L, MTRFR, MVP, MYEF2, N4BP1, NAA38, NAF1, NANOS1, NANOS2, NANOS3, NARS1, NARS2, NAT10, NCBP1, NCBP2, NCBP2L, NCBP3, NFX1, NGDN, NHP2, NIFK, NIP7, NKRF, NMD3, NOA1, NOB1, NOC2L, NOC3L, NOC4L, NOCT, NOL10, NOL11, NOL3, NOL6, NOL7, NOL8, NOL9, NOLC1, NOM1, NONO, NOP10, NOP14, NOP16, NOP2, NOP53, NOP56, NOP58, NOP9, NOVA1, NOVA2, NPM1, NPM2, NPM3, NR0B1, NSA2, NSRP1, NSUN2, NSUN3, NSUN4, NSUN5, NSUN6, NSUN7, NUCLEOLIN, NUDT16, NUDT16L1, NUDT21, NUFIP1, NUFIP2, NUP153, NUP42, NUTF2, NXF1, NXF2B, NXF3, NXT1, NXT2, NYNRIN, OAS1, OAS2, OAS3, OASL, PA2G4, PABPC1, PABPC1L, PABPC3, PABPC4, PABPC4L, PABPC5, PABPN1, PABPN1L, PAIP1, PAIP2, PAIP2B, PAN2, PAN3, PAPOLA, PAPOLB, PAPOLG, PARK7, PARN, PARP1, PARP12, PARP4, PARS2, PATL1, PATL2, PCBP1, PCBP2, PCBP3, PCBP4, PCF11, PDCD11, PDCD4, PDCD7, PDE12, PEG10, PELO, PES1, PHAX, PHF5A, PHRF1, PIH1D1, PIN4, PINX1, PIWIL1, PIWIL2, PIWIL3, PIWIL4, PLD6, PLRG1, PNLDC1, PNN, PNO1, PNPT1, PNRC2, POLDIP3, POLR1E, POLR1G, POLR2A, POLR2B, POLR2D, POLR2E, POLR2F, POLR2G, POLR2H, POLR2I, POLR2J, POLR2J2, POLR2K, POLR2L, POLRMT, POP1, POP4, POP5, POP7, PPAN, PPARGC1A, PPARGC1B, PPIE, PPIH, PPIL3, PPIL4, PPP1R8, PPRC1, PPWD1, PQBP1, PRDX1, PRIM1, PRKDC, PRKRA, PRORP, PRP4K, PRPF18, PRPF19, PRPF31, PRPF38A, PRPF38B, PRPF39, PRPF4, PRPF40A, PRPF40B, PRPF6, PRPF8, PSIP1, PSMA1, PSMA6, PSPC1, PSTK, PTBP1, PTBP2, PTBP3, PTCD1, PTCD2, PTCD3, PTGES3, PTGES3L-AARSD1, PTRH1, PTRH2, PTRHD1, PUF60, PUM1, PUM2, PUM3, PURA, PURB, PURG, PUS1, PUS10, PUS3, PUS7, PUS7L, PUSL1, PWP2, PYM1, QARS1, QKI, QRSL1, QTRT1, QTRT2, R3HCC1, R3HCC1L, R3HDM1, R3HDM2, RAE1, RALY, RALYL, RAMAC, RAN, RANBP17, RANBP2, RANBP6, RARS1, RARS2, RAVER1, RAVER2, RBBP6, RBFOX1, RBFOX2, RBM10, RBM11, RBM12, RBM12B, RBM14, RBM15, RBM17, RBM18, RBM19, RBM20, RBM22, RBM23, RBM24, RBM25, RBM26, RBM27, RBM28, RBM3, RBM33, RBM34, RBM38, RBM39, RBM4, RBM41, RBM42, RBM43, RBM44, RBM45, RBM46, RBM47, RBM48, RBM4B, RBM5, RBM6, RBM7, RBMS1, RBMS2, RBMS3, RBMX, RBMX2, RBMXL1, RBMXL2, RBMXL3, RBMY1A1, RBMY1B, RBMY1D, RBMY1E, RBMY1F, RBMY1J, RBPMS, RBPMS2, RC3H1, RC3H2, RCL1, REPIN1, REXO1, REXO2, REXO4, REXO5, RIDA, RIGI, RIOK1, RIOK2, RIOK3, RNASE1, RNASE10, RNASE11, RNASE12, RNASE13, RNASE2, RNASE3, RNASE4, RNASE6, RNASE7, RNASE8, RNASE9, RNASEH1, RNASEH2A, RNASEH2B, RNASEH2C, RNASEK, RNASEL, RNASET2, RNF113A, RNF113B, RNF17, RNGTT, RNH1, RNMT, RNPC3, RNPS1, RO60, RP9, RPF1, RPF2, RPL10, RPL10A, RPL10L, RPL11, RPL12, RPL13, RPL13A, RPL14, RPL15, RPL17, RPL18, RPL18A, RPL19, RPL21, RPL22, RPL22L1, RPL23, RPL23A, RPL24, RPL26, RPL26L1, RPL27, RPL27A, RPL28, RPL29, RPL3, RPL30, RPL31, RPL32, RPL34, RPL35, RPL35A, RPL36, RPL36AL, RPL37, RPL37A, RPL38, RPL39, RPL39L, RPL3L, RPL4, RPL41, RPL5, RPL6, RPL7, RPL7L1, RPL8, RPL9, RPLP0, RPLP1, RPLP2, RPP14, RPP25, RPP25L, RPP30, RPP38, RPP40, RPS10, RPS11, RPS12, RPS13, RPS14, RPS15, RPS15A, RPS16, RPS17, RPS19, RPS19BP1, RPS2, RPS20, RPS21, RPS23, RPS24, RPS25, RPS26, RPS27, RPS27A, RPS27L, RPS28, RPS29, RPS3, RPS3A, RPS4X, RPS4Y1, RPS5, RPS6, RPS7, RPS8, RPS9, RPSA, RPUSD1, RPUSD2, RPUSD3, RPUSD4, RRBP1, RRP1, RRP12, RRP15, RRP1B, RRP36, RRP7A, RRP8, RRP9, RRS1, RSL1D1, RSL24D1, RSRC1, RTCA, RTCB, RTF1, RTL3, RUVBL1, RUVBL2, SAFB, SAFB2, SAMD4A, SAMD4B, SAMHD1, SAP18, SARNP, SARS1, SARS2, SART1, SART3, SBDS, SCAF1, SCAF11, SCAF4, SCAF8, SECISBP2, SECISBP2L, SEPSECS, SERBP1, SETD1A, SETD1B, SETD7, SETX, SF1, SF3A1, SF3A2, SF3A3, SF3B1, SF3B2, SF3B3, SF3B4, SF3B5, SF3B6, SFPQ, SFSWAP, SHQ1, SIDT1, SIDT2, SKIC8, SLBP, SLC4A1AP, SLIRP, SLTM, SLU7, SMAD1, SMAD2, SMAD3, SMAD4, SMAD5, SMAD6, SMAD7, SMAD9, SMG1, SMG5, SMG6, SMG7, SMG8, SMG9, SMN1, SMN2, SMNDC1, SND1, SNIP1, SNRNP200, SNRNP25, SNRNP27, SNRNP35, SNRNP40, SNRNP48, SNRNP70, SNRPA, SNRPA1, SNRPB, SNRPB2, SNRPC, SNRPD1, SNRPD2, SNRPD3, SNRPE, SNRPF, SNRPG, SNRPN, SNU13, SNUPN, SNW1, SON, SPATS2, SPATS2L, SPEN, SPOUT1, SRA1, SRBD1, SREK1, SRFBP1, SRP14, SRP19, SRP54, SRP68, SRP72, SRP9, SRPK2, SRPRA, SRRM1, SRRM2, SRRM4, SRRT, SRSF1, SRSF11, SRSF12, SRSF2, SRSF3, SRSF4, SRSF5, SRSF6, SRSF7, SRSF9, SSB, SSU72, STAU1, STAU2, STN1, STRAP, STRBP, SUB1, SUGP1, SUGP2, SUPT4H1, SUPT5H, SUPT6H, SUPV3L1, SUZ12, SWT1, SYF2, SYMPK, SYNCRIP, TARBP1, TARBP2, TARDBP, TARS1, TARS2, TARS3, TBL3, TCERG1, TCOF1, TDRD1, TDRD10, TDRD12, TDRD15, TDRD3, TDRD5, TDRD6, TDRD7, TDRD9, TDRKH, TEFM, TENT2, TENT4A, TENT4B, TENT5A, TEP1, TERT, TFAM, TFB1M, TFB2M, TFIP11, TGS1, THG1L, THOC1, THOC2, THOC3, THOC5, THOC6, THOC7, THRAP3, THUMPD1, THUMPD2, THUMPD3, TIA1, TIAL1, TIPARP, TLR3, TLR7, TLR8, TNPO1, TNPO2, TNPO3, TNRC6A, TNRC6B, TNRC6C, TOE1, TOP1, TOP3B, TPR, TRA2A, TRA2B, TRDMT1, TRIM21, TRIM25, TRIM56, TRIM71, TRIT1, TRMT1, TRMT10A, TRMT10B, TRMT10C, TRMT11, TRMT112, TRMT13, TRMT1L, TRMT2A, TRMT2B, TRMT44, TRMT5, TRMT6, TRMT61A, TRMT61B, TRMU, TRNAU1AP, TRNT1, TRPT1, TRUB1, TRUB2, TSEN15, TSEN2, TSEN34, TSEN54, TSFM, TSLIG3A, TSLIG3B, TSLIG3C, TSN, TSNAX, TSR1, TSR2, TSR3, TST, TTF2, TUFM, TUT1, TUT4, TUT7, TXNL4A, TXNL4B, TYW1, TYW2, TYW3, TYW5, U2AF1, U2AF1L4, U2AF2, U2SURP, UBA1, UBA52, UBAP2, UBAP2L, UBTF, UHMK1, UNK, UNKL, UPF1, UPF2, UPF3A, UPF3B, URB1, URB2, URM1, USB1, USP10, USP39, UTP11, UTP14A, UTP14C, UTP15, UTP18, UTP20, UTP23, UTP3, UTP6, VARS2, WARS1, WARS2, WBP4, WDR12, WDR3, WDR36, WDR4, WDR43, WDR46, WDR5, WDR83, WRAP53, XAB2, XPO1, XPO4, XPO5, XPO6, XPO7, XPOT, XRCC6, XRN1, XRN2, YARS1, YARS2, YBX1, YBX2, YBX3, YRDC, YTHDC2, YTHDF1, YTHDF2, YTHDF3, ZC3H10, ZC3H11A, ZC3H12A, ZC3H12B, ZC3H12C, ZC3H12D, ZC3H13, ZC3H14, ZC3H15, ZC3H18, ZC3H3, ZC3H4, ZC3H6, ZC3H7A, ZC3H7B, ZC3H8, ZC3HAV1, ZC3HAV1L, ZC3HC1, ZCCHC13, ZCCHC14, ZCCHC17, ZCCHC2, ZCCHC24, ZCCHC7, ZCCHC8, ZCCHC9, ZCRB1, ZFC3H1, ZFP36, ZFP36L1, ZFP36L2, ZFR, ZFR2, ZGPAT, ZMAT2, ZMAT3, ZMAT5, ZNF106, ZNF239, ZNF326, ZNF346, ZNF385A, ZNF473, ZNF579, ZNF598, ZNF622, ZNF638, ZNF768, ZNFX1, ZNHIT6, ZRANB2, ZRSR2
